Source: Rummagene, which extracts columns of genes from supplementary tables. Genes are given as human symbols even where the study used another organism, and not in the table's order.

Genes (18): ACKR3, CXCL12, CXCL16, CXCL5, CXCL3, CCL28, CXCL14, CXCL8, CXCR4, CCL26, CCL25, CCL20, CXCL1, CCL2, CXCR6, CCR10, CXCR5, CXCL2
Column: 1476-9255-10-25.nxml--Unnamed_0
Caption: OVCAR-3 cells highly expressed CCL20, CCL28, CXCL**1**  EGF- and/or TNF-responsive chemokines and chemokine receptors obtained in ovarian cancer cell linesChemokineCCL2CCL20CCL25CCL26CCL28CXCL1CXCL2CXCL3CXCL5CXCL8CXCL12CXCL14CXCL16ReceptorCCR10CXCR4CXCR5CXCR6CXCR7

Paper: PMC3694479
